Gene lists read by software from the paper's tables and supplementary files (Rummagene). Names were converted to human gene symbols, whatever the organism studied; row order is not kept.

Genes (14): PDE4B, PROK2, OPRK1, P2RX4, PCDH7, PTGER2, PDPN, P2RX7, OLR1, PIK3R5, OSM, OSMR, P2RY2, PTAFR
Column: CAS-116-2427-s001.pdf-3-NPFFR2

Genes (14): HOPX, ZNF484, NR1H3, ZNF677, GLMP, ZNF649, ZNF251, ZNF570, ARID3B, NFYB, ZNF460, ZIC3, FEV, ZNF581
Column: CAS-116-2427-s001.pdf-3-ZNF684

Paper: PMC12400069
